Gene lists read by software from the paper's tables and supplementary files (Rummagene). Names were converted to human gene symbols, whatever the organism studied; row order is not kept.

Genes (75): ACTC1, ACVR2A, ACVR2B, ALPL, ATM, ATP5F1B, ATR, BMP2, BMP4, BMP7, CCNA1, CCNA2, CCNB1, CCND1, CCND2, CCND3, CCNE1, CCNE2, CD34, CDC25A, CDC25B, CDC25C, CDK1, CDK2, CDK4, CDK5, CDK6, CDKN1A, CDKN1B, CHEK1, CHEK2, CITED2, COL1A1, COL2A1, CYC1, E2F1, E2F2, E2F3, E2F4, E2F5, E2F6, ENOX2, GAPDH, ID1, INHBA, KLF4, MESP1, MYC, NANOG, NCAM1, PODXL, RNF20, RUNX1, RUNX2, SMAD1, SMAD2, SMAD3, SMAD4, SMAD5, SMAD6, SMAD7, SMAD9, SMURF1, SMURF2, SNAI1, SNAI2, SNAI3, SOX2, SOX4, TGFB1, TGFBR1, TP53, TUBB3, TYW1, UBE2D2
Column: 41419_2018_905_MOESM1_ESM.docx-2-Gene
Caption: the UK-based SPIRIT2 trial. A significant number of BMP-related genes were differentially expressed (Fig. **1**)  Supplemental material

Paper: PMC6134087
